Source: Rummagene, which extracts columns of genes from supplementary tables. Genes are given as human symbols even where the study used another organism, and not in the table's order.

Genes (17): FOXP2, FOXG1, IL6, FNDC5, FGFR1, FOXP1, GAPDH, BDNF, EGR1, SYT1, CAMK2G, KIF1A, JAG1, IL15, PUM2, SIRT1, ANK2
Column: pnas.2313590121.sapp.pdf-0-Target_Gene

Paper: PMC11087749
